Paper: PMC8118521
Gene lists read by software from the paper's tables and supplementary files (Rummagene). Names were converted to human gene symbols, whatever the organism studied; row order is not kept.

Column: Data_Sheet_2.xlsx-Supplemental_Table_2-Unnamed_2
Caption: lists alongside its corresponding log2 fold change value was uploaded for IPA’s core analysis (**Supplementary Tables 1**)  Click here for additional data file
Genes (248): LOX, TTLL11, SFRP1, ELF3, ZNF106, NTM, CHRNA7, TMEM190, GPR45, EHF, PDE9A, DNTT, HSPB6, RSPO3, SLC38A4, CLDN11, MYLK4, DGKB, WWC1, HMCN1, TACSTD2, PRSS8, STC2, CXCL13, MAB21L4, LY6D, BTBD16, SLC9A4, EPHA6, SCTR, TTC28, TMEM54, TENM2, UGCG, PPM1E, ABCC8, ENO4, KRT15, SERPINB5, IP6K3, LGALS2, USP50, SYNPO2L, WDR38, KCNS2, BGLAP, MESP2, AQP3, AGBL4, GAL3ST3, MARVELD3, CA4, ADNP, CLHC1, PTCHD4, TDRD6, CHRNG, SACK1A, COL4A6, IRF6, PLEKHG6, DNAAF19, KRT7, ABCA8, OTOP3, PPP1R1B, KLK10, IDO1, LEPR, FIGN, UBXN10, CD164L2, PCDHGB5, ASB15, NRAP, BRINP2, SIX2, ADH4, PAPPA2, RASGEF1C, SCNN1G, NANOS3, PLB1, AMN, MAG, FCGBP, SLC5A8, ERG, AP1M2, LRRC4C, TTLL6, FAM3B, ERBB4, PELI2, TSPO2, GNG14, PCDH18, NT5C1A, NDP, SIX4, TNNT1, KCNA7, MRC2, EPCAM, GLRB, F2R, GRHL1, MAPK15, TMEM125, DCBLD2, VGLL2, ALOXE3, CCDC87, CDHR1, MC1R, KRT83, RYR2, CHST11, POPDC1, CAVIN4, GGT1, TREX2, CLDN4, SFRP2, FNDC5, SPINT1, ADAMTS12, ADAMTS6, SCNN1B, OVOL1, CXCL17, EAF2, CLDN7, HPCA, SMIM5, BNC2, REEP1, NOS2, RAP1GAP, ADCY2, KRT86, TNFSF15, ERICH4, KLHL41, ANO3, FOLR1, FGG, LTF, WFDC2, SCN4B, KCNJ4, EFHC2, IGSF9B, USP13, NLRP6, AOC1, VTCN1, IL1RAPL1, TNNI1, CPNE5, CERS3, ADGRG2, SLC15A2, SPIB, SPINT2, LAD1, TFAP2C, MSX2, KRT14, PRKG1, ZSWIM5, CCDC187, XYLT1, SP5, TMEM40, RBM11, MYBPHL, PROM1, CPE, TMEM26, PLAAT5, PLK5, LSR, IGSF5, ARSJ, DNAJC22, PRIMA1, INMT, NEXN, EDIL3, TNNT2, GIPC2, SOX6, PDE10A, SFTPA1, PRELID3A, FOXI1, ANKRD2, SRPX2, LRRC36, OSBP2, UPK3A, SLC23A1, KCNK7, SLC44A4, SULT2B1, KRT8, WNT1, LCN2, GJC2, CDH9, CITED1, NRTN, ITGA10, S100A14, RASD1, CD28, SLITRK4, TMEM184A, LYPD3, PKIA, TAGLN3, RHBG, ST14, MEX3A, SCN3A, ASPRV1, MPPED2, CD3E, HAS3, TMPRSS13, BNIPL, ENOX1, PPP1R14D, PLCH2, H2AC20, CLRN3, AQP5, GAD1, MDGA2, ATP2B4, CLDN23, PPP1R36, EPB41L3, MUCL3, TNNC1, PCDH8, ZNF536
